Paper: PMC2922970
Source: Rummagene, which extracts columns of genes from supplementary tables. Genes are given as human symbols even where the study used another organism, and not in the table's order.

Column: v1.xml-Table_7-Unnamed_0
Genes (8): CAT, GSTM1, GSTT1, MPO, NQO1, SOD2, TGFB1, TNF
